Paper: PMC11619688
Gene lists read by software from the paper's tables and supplementary files (Rummagene). Names were converted to human gene symbols, whatever the organism studied; row order is not kept.

Column: 13039_2024_700_MOESM1_ESM.pdf-0-Approved_SyIMm_bnoulmber
Genes (46): ANKRD12, RAB12, PTPRM, TYMS, THOC1, AKAIN1, MTCL1, SMCHD1, EMILIN2, LAMA1, ZBTB14, USP14, ARHGAP28, YES1, MBP, PPP4R1, MYL12B, TWSG1, TGIF1, EPB41L3, TXNL4A, SALL3, CLUL1, COLEC12, NDC80, ATP9B, DLGAP1, CTDP1, KCNG2, NFATC1, VAPA, ADNP2, L3MBTL4, TXNDC2, MYOM1, ADCYAP1, NDUFV2, LPIN2, PARD6G, CETN1, METTL4, RAB31, RALBP1, RBFA, ENOSF1, GALR1
